Paper: PMC9731154 (part 2 of 3)
Source: Rummagene, which extracts columns of genes from supplementary tables. Genes are given as human symbols even where the study used another organism, and not in the table's order.

Column: DataSheet_2.xlsx-Table_S6-Supplementary_Table_S6_Differentially_expressed_genes_between_tumor_stroma_and_remission_stroma
Caption: amplified by polymerase chain reaction (PCR), using specific primers ( Supplementary Tables S1 and **S2**)  Click here for additional data file
Genes (1551): SERPINB9 COX7B C11orf58 SLC12A6 PPTC7 TMEM179B CDK7 GIGYF2 GLCCI1 UGCG WDR76 PLBD2 ITM2A CDC42BPB SLC71A2 CYTH4 ZBTB17 SVEP1 SGCG SPARC SUMO3 SLAMF1 RNF44 EFTUD2 C1QA PRSS16 AMZ1 EFEMP1 UBALD2 ZDHHC3 AURKB EXOSC1 ADAM12 SNAI3 RAB5A ARHGAP4 ZNF558 MITD1 DENND2D GREM1 ZNF565 CH25H APOBEC3H RPS6KA1 MRPS16 CDK6 CLGN ADA2 LXN MISO1 SHISAL1 LST1 FGD4 CIDEC ARFRP1 CD5 PTGDS NOC2L CD163 TMEM176A TK1 POU2AF1 LHFPL3 SNRPD2 OR1J2 IL1R1 SLC43A3 DDX52 NEFH SLC67A2 LIMD2 ENPEP CEP162 ITGAM TAF13 CHIC2 DOCK10 NCBP3 SF3A1 TTC8 FAM120B EAF2 CORO1A CPE NAPRT CTSL PLA2G2A VEGFD MMP12 CCM2 C14orf119 PAICS RPGRIP1 METRNL ARMC5 BMP2 PRKD2 ATG3 NDUFB3 TGFBI FMN2 STRA6 EEF1AKMT2 CTHRC1 PTBP3 TMED3 FRS2 LMAN2 LRRC15 CDC50B SCML4 CKAP4 SPAG4 MEX3B ANKHD1 PTGFRN CARD8 ELMO3 LCK TM7SF2 CYP4F22 APBB1IP TESC NDRG4 ARFIP1 MRPS35 FOLR2 TRMO RGS14 GCA ADAMTS14 MLKL GZMB GAS2L1 RGS19 ASF1B LIMS1 NUDCD1 CLCF1 VOPP1 RAC2 CXCR6 CUL5 NAGK HID1 FNDC10 ERN1 RGS1 RPSA SFRP4 CEP85 SDC1 H4C9 CMTM8 OSCAR PDCD10 HDLBP EML4 ERAP2 CCNJ PDGFRA MCTS1 B4GALT7 RPL18A IQCM CHPF SAMSN1 JAKMIP3 FES MASTL ZNF354A PAQR3 NME7 ELK3 FAM111A ARL6IP6 TRIP12 SLC51A RTP3 POSTN COA4 SUCLA2 SPATA2L ACKR1 VAPA ENTR1 SEMA3C FAM110C IFIH1 NOD1 IL15RA KCNQ3 HLA-DQB1 SLC17A9 LIPG USP37 BNIP1 PRR5 CIITA LLGL2 ZNF227 CARNS1 RCL1 CDC42EP5 RNF113A KIAA0232 COL5A1 PLTP ZFP14 S100B C3AR1 SH3BGRL3 TMEM126B COL10A1 EHD4 PNRC2 ACSS1 TRMT61B CCDC59 FGD3 S1PR4 VCF2 FOSL2 ZNF267 SOS1 S100A10 MEIS3 AP2S1 CHST2 THY1 ZNF331 ADM THOC6 FYB1 TNIP2 TIMM22 ERCC3 TOLLIP C19orf84 CD3D GFPT2 ENAM PNP FKBP1C C11orf21 MFAP5 PTPN11 DUSP4 RRP36 ANKEF1 GMFG SLA SCNN1B SELENOK GNL3 PRRG3 CLIC1 TMF1 CLDN34 VGLL3 CPXM1 LYN IL4I1 ABI1 AXIN2 JUND BEX4 FDCSP TCIM GCC1 ZMYND19 HLA-DQB2 BOC TMEM167B IRF4 COL4A3 CYTH1 IGDCC4 MYC GLG1 GZMM HLA-DMA ZCCHC10 AVPR1A LAPTM5 NRG4 FXYD2 PIM3 CC2D1B DALRD3 ST8SIA4 CFAP300 ENTPD3 STEAP1 ARSA CCDC71L TXLNG FERMT3 APRT LATS2 TTC5 PLEK2 CLSPN PLEK VAC14 POLR1G NUDT1 CLEC7A CD99 CCDC163 NME8 IL2 SEC22B CALU TMEM132B IFITM1 RAB11FIP2 HERC6 HDAC7 SLC25A15 PREB ESPL1 COL24A1 CACHD1 RBM33 C22orf31 B4GALT1 PIM1 CACNA2D4 ABHD1 PXDC1 ANPEP ZNF506 CBFA2T3 TBC1D2B KDM2B CCL19 ARRB2 CISH EMP3 ITGB8 CDK20 AOC1 ACSL6 PGAP1 HBA2 TRIM49C BLM SPCS1 TNFSF13B TNFRSF12A CPEB3 CCDC200 CDKN3 DAXX SCARA5 SELENOH ADAMTS2 RCN1 FAM219B HSPA6 NCAPH ABCG2 RGS22 PRR13 FOSB TPD52 PIN1 ZNF180 IFIT3 AKAP10 KLF10 LEPROTL1 RBM45 STK17B C6orf163 RAD21 MYADM CDT1 MAP4K2 CST7 GNAI2 IRF3 ADRA2A ATF5 ITK GTF2A2 FRAT1 CD248 IFITM2 MRPL15 AHCTF1 FLAD1 F2RL2 PRPF39 RAB11A CHI3L1 NOLC1 PIGW OPRM1 TSPAN32 ITGB5 RNPS1 NAMPT NECTIN2 CCL5 ALOX5 PLEKHO2 FBLN2 FKBP15 DPH1 FAM199X DCTD NAGS DTX3L GAS2 TNFRSF1B SP140 KANSL1L P2RY10 RARRES2 FNDC1 CHPF2 CAPG MDK DIO2 PKP2 ASAP3 NEK7 MMP28 SPRY1 WDR35 TLNRD1 ADSS2 WDR81 SERPINF2 TCFL5 CILP ADAP2 OAT USP44 TMEM123 PTPN7 NFKBIL1 AGRP RGS4 OSBPL10 SPINT2 LSM14B MYDGF SLC20A1 TCEAL9 OPRL1 GID8 PSMG3 SLC12A5 DNAJC13 CREG1 SLC2A3 PARVB PTP4A2 TRPV2 AP1S1 ZSCAN25 PATE3 IARS1 PARP12 SLC36A1 GTF2A1 RCHY1 CD209 GPBP1L1 RPL13A CMTM6 HSF5 UBXN10 MDN1 CLEC2B LPAR2 EIF4A1 THBS2 OR10A6 IRX3 P3H4 USO1 COL7A1 FLI1 WDR86 SKA1 RERG CYBA CCDC28A ZNF567 PDPN KIF5C CSPP1 PRIM1 NOP10 PRNP ATP23 ARHGAP9 TP53RK SLC35A1 SLC13A4 COG2 CCKBR CD44 ITGA6 RAB15 CD3G SMIM20 PRDX4 RPF2 TPBG TBC1D10C GPR160 CD52 KIAA0930 METTL23 MAP1LC3B SIAH2 NSF GNA15 MUC22 TNFSF14 TPSD1 MFAP2 ST14 GCLM RASSF5 DCDC2B CORIN HMGB3 SFMBT2 ANK2 RASSF4 CPEB2 RFK FAS RABIF APPL1 ARHGAP30 XBP1 APOBEC3G SUSD6 OR5B2 KLHDC7B BMP1 GOLGA5 PDE4D LARP1 ZNF280D TDO2 DLG2 PIM2 PHPT1 UNC5D MRPS18C OR2V1 SOCS3 MYL11 GRN RTL10 TEX261 RPS27L GREM2 FAM107B P4HA1 TBK1 RBM7 GDF15 SV2B TOP3A PPP1R15A CMPK1 ERMN APOL1 HMGB2 POLR3B TNK1 CD3E ACBD6 ATP1B3 CD34 TLR7 KIF25 GAB4 PLXDC1 GRAP2 ZNF215 COL6A3 RPL28 AP1AR DEF6 NSD1 TMEM176B SLC39A10 BAIAP2L1 GLT8D1 GSTK1 SLAMF7 EXOSC9 AFG3L2 CDH11 COPZ2 CTSC SSR4 MAGT1 RFT1 SLC12A8 CYP27B1 CERCAM BTN3A1 FAM180A CD6 ABRACL PLAU B4GALT2 PCMTD2 OSM KIF21B VCAM1 MCL1 HBB TFCP2 RCAN3 NABP1 GNPNAT1 KRT14 ALDH18A1 GRK3 TOX GPR85 ICAM1 CCR2 C15orf61 SSH1 MS4A1 IL7R MBD2 C2 PAM RASSF2 KDM4D MTUS2 APOD SPHK1 ITPRIP TMEM74 SERPINE2 TMEM154 FKBP1A C1QB GALNT13 TMC6 IL10 SAT2 ZFYVE28 PSME3 CCN4 CLIC6 DESI2 ATP2A3 MYO15A ITPRIPL1 EFNB1 CASP4 SUSD3 IGF2R PTGES KLF6 NUDT19 MOG CENPB SRF OR1L8 DGKD NUDT16L1 FBLN1 MINDY3 SLC26A7 OBSCN ADPRS CDHR2 TAP2 PRSS23 B3GALT1 NFKBIA ZFP3 GUCY2C TSC22D3 IL2RG RHOH PLPPR4 CD300C DYNLT2B ISM1 TFG ARFGAP3 POMT1 DGKQ GJA1 NUAK2 GCKR DPEP1 NBPF9 HLA-DQA1 USHBP1 OR5AN1 EXD3 EVI2B NFATC2 LRP10 SLC25A13 ZSWIM3 CTBP1 GPR4 ZBTB41 TMSB10 RCN3 HLA-DRB1 FKBP1B MRPL30 MS4A7 KMT2D ID2 CHCHD4 JAML DCN CTSW SLC35B4 SLC25A30 ITGA11 FASLG ANKRD33B PAPOLA PLXDC2 UCHL1 CBLN4 PDE6D SLC9A4 ME1 OAZ3 IGFBP3 DUSP2 C1QC SEMA6C AIPL1 CILP2 EAF1 RPA3 ARHGEF1 TNFRSF18 TNS3 MSC ABHD3 RAB18 ELOVL5 XPOT FGFR1OP2 LGALS9 TMEM150A SLC10A3 TTC9C PTBP1 UFM1 CACNG8 GPR183 PILRA TRMT6 FRAS1 MAN2B2 INSL3 GPX7 FGD2 COQ2 ARRDC3 ARRDC5 KIF20B TPR P3H1 SH3BP4 FMOD NIN CMPK2 PGK1 UBE2J1 CRACR2A PCNX1 MVP LHX4 IL12RB1 TCF7 IL6 OTUD4 BACE2 MAST2 PPP2R5C KCNAB2 EPHX4 ZNF7 KPNB1 GBP7 GLCE SOX21 TSPAN33 CCN3 RNF175 NRP1 BASP1 PKN3 OR6A2 P2RY8 CXCR4 RNF25 SKIC8 SLC52A2 YDJC PLVAP TRAT1 ARID5B CCT6B TIGIT EIF4E3 DOK3 ABCE1 TRMT2A HMCN1 FBXL16 TAPBPL SUCNR1 PMP2 VAMP1 SMPDL3A COL6A5 GIMAP7 FREM1 ZFAND3 TRIM11 ELN TMC8 RB1 BMP6 PRPSAP2 GNE TMEM263 GALNT3 SRP54 WASHC5 NPHP4 NIPA1 COL17A1 ZNF101 ATP6V0A2 NSMF PHACTR2 COL1A2 CTSK FMNL1 AHR GFUS ARPC5L SLC7A6 GPT2 RFLNA RUNX2 ZAP70 FOSL1 SLTM ARF4 ZWINT FHDC1 QTGAL ZNF83 PRSS41 SCAMP2 CBX3 CADPS2 MIEF2 CASP8 SLC39A4 HPS5 SNRPD1 EPSTI1 GUF1 ICA1 NKG7 ADAMTS7 PPIL4 TESPA1 SVOPL MMP9 TIMCC THAP8 OGN SERPINE1 RAB1A ACAT2 EVA1A RTN2 KIF7 METTL3 TST ANKRD33 DISP1 KLF9 STAT5A CXCL11 MMP19 ADAMTS20 SHISA3 ATF3 EMB ZFP36 NPAS2 CYLD TMEM33 PKD1L3 DLL1 C3orf80 EMP1 ANXA1 GPR27 DUSP1 BRMS1 STAMBPL1 LMAN1 STAT1 EEF1D SPSB1 TENT5C ANXA2 COLEC11 GAPT ZNF385C FMO1 GINS3 RNASEL BRPF3 RNF149 LCA5 TRIB1 LRRC40 TRIM21 UGT2B4 AMPH POC1B SARAF CLSTN1 KCNG4 MRPL54 PLCB2 PHKA2 GALNS AMPD1 RER1 VRK1 MYNN PCOLCE POLD3 CXCL14 CCL22 LUM ZDBF2 CPEB4 FETUB CFI MAP7 YIF1B ORAI2 TMED2 SLC15A2 THEMIS DUSP5 TMEM216 HEXA FUT8 ACTL7A GOLGA7 BCL2 WT1 C9orf72 ANKMY1 HERPUD1 SAT1 RMI1 AGBL4 PIK3R5 ADAM8 SELENOT FBXO22 MAP4K1 TMEM255A PRPF8 POLE4 UBE2A FCAR CYCS CEP78 LIN54 LSP1 VARS1 ZFAND2A OTULIN CXCL9 DHRS3 ATP4A GPSM3 BLCAP ROR1 GSTCD NDFIP2 DAP3 CD79A GAP43 EGR3 ELF1 IFNGR2 SOCS6 SURF4 TFAM COG6 FOXF2 SAMD10 PECAM1 SELENOS CXCR3 EBAG9 RFX1 ETV5 RAPGEFL1 PASK PCDHGB1 MSLN PML INHBA ISCA1 ERAP1 TMEM132E AURKA MAPK9 HDHD5 BHLHE41 JAK1 NDE1 MAPK6 CDC25B LFNG MS4A14 CD69 GJB2 ACADM MARCKSL1 MAP3K4 NETO2 BHLHE40 XPNPEP2 ATG16L1 PTGIS CDC42SE2 ZNF157 SSR3 MAPK14 C6orf62 SESN1 TBC1D15 HAPLN3 HTRA1 UBE2D1 PAMR1 S100G C3orf49 HSPA12B RAD9A C1orf216 TMEM64 DIABLO TBC1D12 PWWP2B GBP3 CD33 ARHGAP18 CD48 HLA-DRB5 TLR1 FAM174A TSPAN5 LGI2 CAPS2 FKBP11 CNTN3 RHOA CD40 VCAN TAGAP SPOCK2 PLAT ST6GALNAC4 TRIM36 CD300E TMEM243 RGS16 LEF1 EVI2A MED4 TATDN3 CYRIB DCTN5 SRM TRADD WNT3 ABCA3 GZF1 SNX16 COXFA4L3 CAMK4 ALDH1A3 CHRNA6 FCRLA SELPLG TSPAN11 TMEM158 NKD2 ORC5 RHOG MRGBP MARS2 NR4A2 KCNN4 HAS2 TMEM71 ISG20L2 EXOSC3 PRXL2C NBEAL2 IFITM10 CD14 SH2B3 INHBB C21orf91 FGF7 CNTROB PSD3 CXCL10 DENND5B AK5 JAZF1 UBE2O DENND3 DRAM1 SERPINA1 ADHFE1 TAGLN2 TNFRSF17 ORMDL2 R3HDM1 HEATR1 C2orf92 TNFSF15 AGMAT OR10K2 SIRPA SLFN13 DNAH10 TNFSF10 TMEM69 TRIM26 CHST7 SOCS1 MCM5 CD74 ARMC6 DNMT1 OTOGL VKORC1L1 SNAI1 SGK1 SERPINF1 PTPRC GPCPD1 POLA1 DDX41 COLEC12 TMEM119 GATAD1 STEAP1B SEC11A GIMAP4 IL18RAP F13A1 PICALM UQCRQ PDE4B CCDC191 BCDIN3D ETHE1 ZNF213 RBPJL PSMB8 GTF2H3 MPPED1 NFYB DNHD1 SUMO4 CLDND1 LPCAT4 DERL3 FXYD5 PSTPIP1 DOCK2 TOR4A RFLNB CDK17 HCST HBA1 MMS22L SENP5 MEDAG TP53I13 TGM1 SEC13 THBS1 PRRX2 SVIP SP140L AKIRIN1 TMEM131 COL8A1 RPS15A NNMT CYSLTR1 MAN1A1 CLEC4C EFNB3 MMP25 HOXA9 YAE1 CPNE8 NIPSNAP1 TMEM117 CCDC73 FICD NHLH1 MTTP SNX22 BSN NAV1 PPM1M C3 SEL1L3 NR4A3 RPUSD4 ARMC2 OR51A4 FEN1 COMP KDELR2 POLR2L CUTC MMP3 CYP1B1 SEC24B RTN1 CYP2S1 TCF12 HSD11B1 TWIST1 CD276 KDSR NLRC5 ANKRD44 C19orf38 ITM2C IFT25 CCDC80 PTK2B ANGPTL2 SPRED1 COL14A1 RALGPS2 IL32 PRRC1 TNFAIP3 ANXA5 KIF26B MXRA8 PUS10 ARL4C CSF1R RNFT1 ZNF683 CREB3L1 VEGFA BEND3 BAALC GRP C6orf136 H2AX IL27RA KCNE4 SMCR8 ZDHHC23 TMCC3 HIC1 PSMD14 COTL1 MYO1F CD300A RHBDD1 TNFAIP8 CSF2RB WNT10A NR2F1 ADGRF4 TRAF1 HLA-B NUP37 TOR3A MMP2 S1PR2 ANKRD30B SMIM3 MDGA1 OASL GAS1 SCG5 CFD CLEC3A USP25 AKAP8 JAM2 XYLB ETS1 FCRL2 DGKA RBM4B COL3A1 RASAL3 DPYSL2 TRAM1 S100A11 EVL IMPACT INPP5D KRAS YPEL5 GPR162 ELAVL3 SERPINH1 PRAG1 LCP1 ALPL OCM2 EYA2 DEPTOR CCL13 TIFA XPO5 LAP3 GRK6 TESMIN MZT1 GOLIM4 OR10A2 WEE1 C2orf68 GTF3C6 TMEM185A USP42 NGFR GAS6 BATF3 SEC14L1 DUSP16 HLA-DPA1 GALNT15 PDGFC TMEM39A SCRIB LARS2 FZD6 FZD2 ENPP5 TBPL1 WFDC12 ZNF614 THAP4 RWDD4 MOXD1 NFKBIE RPP38 VSTM2L LCP2 SFRP2 CDC27 FBXO2 WDR89 GK ORAI1 C6 SLC22A4 LAMTOR3 MYO1H COL5A2 TRIM49 CASP1 CRISPLD2 HILPDA PDIA4 DBP MCUB ODF4 RGS2 AFG2B S100A16 SMPD1 CLCN4 MB21D2 ZNF398 CMIP GLB1L2 FLRT2 WDR74 AKAP11 DNM1 NUCB1 NRL PLEKHG1 PPP2R1B PSMB2 CPVL ADAM23 OR2J1 BTG1 PDCD6 ATP7B ZNF317 GRIN2D CEBPG COL15A1 TRAPPC9 CAPZA1 TRIM22 DDX21 AK9 CTNS NCLN ZIK1 KCNK5 PEAR1 PAPPA PSD CLEC11A TYMP JCHAIN SNX20 MFHAS1 SMG9 ANKS1B SMARCAD1 HECA TTC39C TIMP1 FGFR1 ELAPOR2 PATL2 DPP3 SPR LPAR1 ARMH4 SLC35G1 UNC50 XPO4 NRP2 CCL2 TIPARP SLC31A1 CD8A MYOF ZC3H7A FCRL4 ANKRA2 RELT PGM3 RRBP1 AKR1C8 CEP250 KCNJ15 MXRA5 ADORA3 SMAP2 RCOR1 TBC1D20 COL12A1 PIK3CD MEOX2 ZNF174 NKIRAS2 CUBN MX2 CYB5A CADM3 GBP4 TXNIP KRT10 TMEM147 AIDA DNAJB9 CD53 P4HB SPG21 LDLRAD4 EPHA5 CTLA4 PARVG NKX2-5 LOXL1 KLRC2 PLAUR SIL1 RGCC PARP15 PRKX NXT2 LMNA MINAR1 CREM SLC17A5 HPS6 PCDHGA10 KIF18A UQCC5 PRR14 MAP3K9 SRPRA SMOC2 ENC1 HCLS1 VAT1 ENO1 CDK19 SAMHD1 ICOS FYN CD38 APOL2 RASSF7 RAD54B COL1A1 STEAP2 KPNA3

Column: DataSheet_2.xlsx-Table_S6-Unnamed_5
Caption: amplified by polymerase chain reaction (PCR), using specific primers ( Supplementary Tables S1 and **S2**)  Click here for additional data file
Genes (786): PAX6 ICAM2 SLMAP SUSD5 ZNF140 RAMACL ANKRD13A OR5B17 ZNF624 PPP1R12B DLGAP4 SLC17A1 SLC24A2 RAD54L NR4A1 NFIA ARHGEF33 SLCO6A1 LPP BBC3 USH2A SYCE2 KLHL30 COL28A1 LGALS8 KRTAP10-10 ZNF75D DGKG MMRN2 LIPA MGAT5B CDK18 NYAP2 PGM5 TMTC4 CHRNA1 MMP27 ADGRG3 FOXC2 RAG2 OR5V1 ASB2 SPTBN5 INHA KAT14 NLRP5 PACSIN1 ADGRB1 STAC2 SLC25A23 SPP2 NDUFAB1 COL9A2 CFL2 PHC1 ZNF773 WDR72 SLC10A5 VTN SERPINC1 IQCJ-SCHIP1 SCN3B HPSE2 KIAA1328 VCPKMT TGM2 VWA3A THPO NR3C2 RBPMS2 PTGIR SERPINB2 AGXT2 OIP5 TEX2 SDR42E1 UGT8 ASB11 RMDN3 AKNAD1 TSPAN6 SPATA45 NTRK3 MCF2L TTC32 RABGEF1 SI NTN5 ISLR2 PTPRH FBXO47 CNN1 G6PC1 SPAG6 PNMA5 MT1M ALCAM EGFR ARHGAP10 TBX2 DLGAP2 DEXI DTNA POLR2D CATIP KIF2A SMCP KCNMB1 FBXO31 GPRASP1 XRCC2 SLC25A4 FAM13C JPH1 LDB3 ELF2 OSR1 STEAP3 COL4A5 RHOXF1 CFAP91 SNCG PCDHA4 OR2T4 RIMS2 PCP4L1 OR6M1 IGF1R CENPQ SLCO5A1 SBSPON DCDC2 MTBP IGFBP5 SYNM SSTR2 CAPSL CMA1 CCDC93 OR10H4 TACC2 UQCC1 ADAMTS9 PRRG4 HOXA11 NXNL2 FAM186B SALL4 KIF9 ALKAL1 CARD14 SHISA2 PTPRU CSPG5 TMEM35A KLF11 HDDC3 PRPH OR51B4 CXCL2 ZNF514 FDPS RBMS3 MEF2B KANK2 LCMT1 TSLP NKD1 NTN1 NRCAM KCNC4 ETV2 ACSM2B FUT1 NR1H4 DIXDC1 SCUBE1 AGMO SLC25A26 CLDN5 ACTL6B CHD1L KCNAB1 ACTG2 HGD MUC16 LYSMD1 TRNP1 ZNF429 CRH LCT C9orf153 KLK8 DNM1L PRR3 SLC22A3 TPH1 MSRB3 KLHL14 DACT3 ADRA2C OR51G1 F2RL3 MRPS6 ZNF540 RPRD1A ASPRV1 DNASE1L3 TMLHE SCML2 PRKG2 HSPA4L HDAC8 THAP9 PRKCZ ATP13A4 ELF3 ARSF ACTA2 CHODL ZBTB8B LHX5 OR1D2 RBM24 SPIRE1 MROH2B IZUMO1 UCN3 DPP10 TNNT2 NHEJ1 TEK THAP11 SYT12 ZNF426 C18orf54 ZNF285 PIP4K2C ACTC1 OPRD1 DNTT TTLL9 TSPYL5 FZD5 PTPRB ZNF197 ZNF850 ST6GAL2 SLC14A1 TNFSF18 LMOD1 ZNF460 SLC9A2 NDUFS4 ZNF827 ADCY5 JAG1 GOLGA6L7 NOSIP CTSG BMX FRMPD2 CRIP2 SPEG SCART1 TNFSF4 NAALAD2 BEST2 SEC14L3 POU3F4 MOB2 ACOT6 MYOM1 ARX GRIN2A PDE3A GDAP1 ATOH8 LYZL6 PRUNE2 PAX9 PRPF3 COL27A1 LRRTM1 HS1BP3 BHMT MMD2 INSM1 NPNT SYNPO2 STC1 MYO7B ZNF585B PTPRR NIPSNAP3B SPA17 CLVS1 RAVER2 BRINP1 LRRN3 MMP21 TMPRSS11B CACNA1F CENPV NUTM1 AK4 OR2I1 ZNF26 MLIP NFAM1 TRAPPC3L ZNF471 MUC20 REL KIR2DL3 TMCO6 ZNF782 CSMD1 ARHGEF25 CHMP4C OR2A4 HSPB9 ZNF676 OR9Q2 ACOT11 LAMA5 MRAP2 ZNF408 OTOR SLITRK1 CDK4 TNFRSF10D MCM10 DOCK5 CARMIL3 OR10P1 CCDC30 LIPT2 TMEM213 PPP1R1A CLEC17A TSEN2 KLHL23 CPS1 SYNPR RRAS2 PPP1R14A REG4 SAGE1 ADCY10 PBX1 VNN1 KRT12 CDH22 CCDC157 RESP18 ATP1A2 TAGLN CCDC33 OR5H14 OR13C9 PCDHGA2 HSD17B2 NOX5 TMEM178B LRATD1 TOPAZ1 TTLL8 CASQ2 SLC6A4 OPN5 ZNF846 PNLIP CCDC141 RPL39L OGFOD3 ANKRD18B CSRP1 TIMELESS RANBP17 ALDH3A1 GPR149 CYP26C1 SMAD6 LRRC19 CCL17 BPIFA3 ANGPT1 DDX4 LHCGR CCP110 PPP1R3C CYLC2 ARMC1 BMPR2 NTRK2 NMU H3C6 SLC7A3 CCR9 CDH12 APBA1 SRRD SUMF2 CHIT1 SNX15 STARD9 MUC3A ZC3H12B CKB PHOX2B ZRANB3 TCEAL2 RPS6KA6 TRPC5OS ZPR1 ZNF10 ANO4 MFAP4 PGM2L1 ERBB4 ASB5 WIPF3 FAM9B CLN3 ZNF90 ZIM2 TOB1 HOXA1 KCNA5 HIGD1C PTX3 TP53TG5 SLC5A5 KCNQ4 CX3CR1 SMURF2 KLHL33 NR6A1 CACNB2 HS3ST2 ARHGAP8 ST8SIA5 PKP1 SORBS1 GSDMA IFNA13 LGALS4 ZNF135 OR8S1 H2AC11 CCDC60 COL4A6 CASZ1 OR2AG1 HTRA4 RCC2 ITIH3 TLR5 VIT TNR ZNF552 PLA2G2C LASP1NB ARTN LHX9 RNF183 DRC1 TCN1 S1PR3 TRIM55 TMEM8B CNMD PLEKHG7 BECN1 RASSF10 TPM2 OSTN LIMCH1 NIPAL1 CCDC122 CCL24 HIF3A CNBD2 SPATA3 PDE5A MED17 TJP2 ADGRF1 DAOA SLC26A3 C9 HEY2 NR2E1 PSPN LNX1 DAAM2 NRXN3 FHOD3 CEACAM19 MYL9 ATP2A1 GAREM1 CD5L CSRP2 PHF20 CCDC28B TTLL7 SPDYE1 PSMC1 C2CD2 SLC6A15 KANK1 IMMP2L SERTM1 SLC4A9 CLDN2 FSIP2 ATP6V1E2 GIPC3 LIN7A TBX4 PRDM16 AKAP1 SCEL FLNA CRYM SLC38A9 SAXO4 RBPMS KIRREL3 SMIM21 CRYAB BPNT1 PROSER2 ARHGAP6 RFPL2 ZNF675 EDNRA ZNF789 ZNF17 PPM1L CDC73 SPMIP10 MYOCD CATSPERD SYCP2L FHL1 DPPA4 MRPL48 LRRC7 PIK3R2 GAS2L2 ANKRD62 ERCC6L2 NSG2 VWA3B ZNF630 SEC24C SLC22A2 CLRN1 KLF17 ANGPTL1 MYOCOS SOX13 TAFA1 ZC2HC1C BRMS1L NANP HAO1 SAMD12 SYNPO2L DSCAML1 RAB3D SSMEM1 CNTN6 CPLX4 REPS2 ANGPTL5 LGI4 ITGA8 WDR64 PCDHB6 ABO DNAJC27 DUOX1 ALG9 SLC22A1 LRRC18 DSG4 SPATA31F3 OR10Z1 GALNTL5 ZNF30 CRYBB1 DDX59 CAND2 DEUP1 BORCS8-MEF2B GPRC5C KCNK10 HYLS1 PPFIA4 GNMT KCNRG ITGA7 MAPKBP1 ADCY8 IRAG1 PMFBP1 AOC3 CTNND2 KRABD3 RBFOX1 USP54 CCM2L ZNF560 KIF2C SEL1L2 C5orf46 ALDH8A1 RAPH1 ZDHHC4 FBXO43 MLH1 KRT75 OR10AD1 EFCAB13 DNASE1L1 HACD1 OR14J1 SLC16A9 C20orf203 WNK4 CACNA2D1 MAEA MEFV UCP1 STRIP2 TNS1 PYGB GMNC SLC17A2 TJAP1 SMIM5 HERC5 KLKB1 TCF21 COPS4 MYOZ1 PDZRN4 TMEM92 ANKRD45 MYOZ2 ANGPTL3 CNOT1 P2RX3 S100A7 SCIN SERTAD3 RBM20 CEP70 ZNF32 PTCHD1 ADRA1A NID2 CDH13 MSS51 CFAP57 PFN4 ZNF596 GSTZ1 SEC14L6 DACH2 HSF4 MYH11 AK8 ACTR3B CAB39L SLC6A13 NET1 SLCO1B1 CIMIP5 OLFM3 DES FTCD RHOB HNF1A FOXG1 GFI1B TEAD3 VAMP3 CYP2E1 USP2 ARL17B PITPNM3 TMEM47 CPED1 LAMA1 PILRB SLC5A11 FATE1 CNTN4 GRIK5 RTL9 SGSM1 TMED8 USP31 NTF3 NEB PDZD7 HMGA2 GP2 SATB2 GPD1L AMIGO2 RGP1 CENPN TREML1 TCF23 UMPS TFDP3 TACR2 DSTN ADAMTS1 EN2 LYST HCN4 SLITRK3 FBXO32 ZNF606 SMG8 HMGCS2 ASNS INHBE SLC38A1 ELF5 OR4F5 NIBAN1 KPNA5 LIPJ SELENBP1 SLPI GJB1 LYPD2 LIN28B C1orf115 ZNF121 CLDN1 HDAC11 TSEN15 IL17B PLN KRT79 GAGE1 TBX19 MET SRL SPRYD4 CALCB OR1N2 KIF19 PRRT2 KCNK9 ZNF454 PPP1R2B MAOA WSCD2 UNC45B MICA EDNRB IRF6 TLDC2 SGIP1 RTN4RL1 RASL12 C11orf87 PABPC5 SORBS2 RNF32 MYLK CCDC83 ANKRD24 SHH ZBED8 PRKCG

Column: DataSheet_2.xlsx-Table_S7-Supplementary_Table_S7_Differentially_expressed_genes_between_pre-treatment_tumor_and_post-treatment_tumor
Caption: amplified by polymerase chain reaction (PCR), using specific primers ( Supplementary Tables S1 and **S2**)  Click here for additional data file
Genes (1698): RBM34 TMEM168 ERVFRD-1 EXTL1 WDR64 MOB3A FBLL1 TAS2R4 SIGLEC10 P2RY8 CNR2 KRABD2 CD37 EXOSC9 PCDHGA7 KCNS1 C11orf21 ABCA13 SLCO4A1 PHAF1 SPATA33 RUMY3 SH2D4A VPS16 RBM46 ADCY9 ZNF385B C2CD4C FARP2 LHX4 PCDHAC1 MMP20 ADARB2 NGEF ONECUT2 CCDC175 TYW2 ZNF26 BOLA1 MEFV SORBS2 PCDH15 DAW1 ANKRD29 ZNF732 NOS1 C16orf54 CAPN9 RUNDC3B SLC46A1 REG1A ULK1 TCEANC ZNF554 C12orf76 MYBL1 MYBPC3 CLRN1 PROX1 CD79B ARRDC4 MAP2 LYG2 GDF11 YPEL3 UCKL1 SH3TC2 SPINK2 GPR26 OR5B2 ENGASE LTB HPX CACNA1A SLC16A13 NOL4L AANAT ST8SIA5 KLHL31 PAX3 LILRA4 AJUBA CD22 MAN2B1 SHC2 LLGL2 HYCC1 S100A3 OBSL1 TTN BCAM SMIM10L2A FBXO47 CFAP144 IAPP ATP6V0E2 KRTAP5-10 PDE1B AKAP4 ZNF234 PLEKHG4B DGKA HAP1 ABCG4 ING4 TUBGCP2 CDH10 TRMT13 C17orf100 NETO2 TNKS LARGE2 ZNF586 SH2D1A NARF CCNE1 AP4S1 TAF1A PPP1R42 PRH1 ADAMTSL4 CNKSR2 PGBD2 FAM217B DHRS3 RELN MUC15 STRIT1 SFR1 CYREN CCDC27 PAPOLG GALNT9 FBXO42 EBF4 BARX2 SPINK5 TYR DNAI7 CREBRF NUBPL ACADS ZNF813 F13B UBN1 PHRF1 CDH8 ZNF547 MAP1LC3A RDH16 TDRD10 ZNF141 FGF13 HAS3 PLAAT4 NADSYN1 GGTLC1 DNASE1 SLC60A1 CNGB1 KIZ GDPD3 ADGRE1 H2BC26 TENM1 MT-ND3 ARHGEF16 ST8SIA1 GRM3 ZNF721 PCDHGA6 SELE S1PR4 SLC6A2 LRATD1 DNHD1 LIN28A CLEC2D TMEM52 CLDN3 SACK1F BAIAP2L1 SPSB2 SS18L1 ERBB4 DCDC1 POTEC DOK7 SIX2 POU5F1B INTS1 RSF1 TMPRSS15 TRPC1 SOAT2 HEPHL1 NXF1 GJD4 MTTP TMEM260 OR7A5 TMEM63C OGA PELP1 OR10G3 L3MBTL1 LPAR3 ACYP1 TEX35 HELZ2 SFXN5 C11orf71 CYP2C19 PNLDC1 USH1G CEP57 ANGPTL4 LYRM4 SNTG1 RNF157 CEACAM21 TTF1 COL4A3 NME9 BEST4 TUT7 GALNT8 MUC17 DNAJC7 SIPA1 EEF1A2 SOX6 AMER3 BBC3 DLX5 PALD1 PIDD1 ZNF716 BRCA1 ZXDB KCNA3 KCNQ5 RNF112 KIF25 ADGRD1 HDAC8 GOLGA6L6 TLX1 BIN2 ZIK1 VGLL1 TBCE FYB1 ACSL6 MCUB VEPH1 TAFA4 TULP3 DYRK4 GPRC5A LAMA5 CEP19 AKTIP VIT RET MYO19 KLHL28 OR8H2 MBLAC1 RNF123 TSPAN4 TMEM114 TCERG1L ICAM5 PHF7 NRIP3 PRAC2 ATAD5 FIRRM F8 ESRRB ZNF600 MAVS GAPT COL4A5 PCDH1 CHRM3 AQP6 ZNF224 GPR179 KANK3 PHF24 UBIAD1 GPR78 NLRC3 MRGBP KRT3 CDC25A VRTN FCRL3 OR8D1 SPAG4 HMGCS2 CHRNA10 ZNF37A PRELID2 ZNF692 FBRSL1 HSH2D ACTN3 GDAP1L1 CFAP107 RORB ADH1A USP37 DCST2 ZNF573 NOL4 RHNO1 UCP1 IGSF5 CHORDC1 P2RX3 PILRB OPN5 INPPL1 OR10A2 DLX6 MOGAT3 TMEM44 RIMKLB TMIGD2 HCN2 PHACTR1 ANKRD55 PUS10 KCNJ18 HCLS1 AGBL3 GPRIN2 BRWD3 CIMIP6 ARHGEF18 KCNH3 MYLK3 H2BC5 CCNI2 METRN TRIL TLR10 ZNF257 INPP5D HVCN1 LDLRAP1 FCRL2 GJD2 H2AC11 ST6GALNAC3 ZIM2 RNPC3 SLC15A2 STOX1 CCND1 RAD51B CFHR2 TGM4 SRGAP1 MLIP LIPT2 C20orf204 MYOM1 ANKRD26 OR1D2 ARRDC5 TMEM269 ST14 ZFP62 TMEM95 ZNF260 EDA WFDC8 TNFRSF13C UNK NRGN LURAP1 SYNE2 ATP13A5 LDHAL6A TMEM225 MSL3 FOXM1 EDA2R CARHSP1 CBLN2 RAB38 WNT4 MT-ATP6 ARHGAP9 CHRNA4 SLC39A10 GIMAP5 RAVER1 TAF7L ATM DYNC2I1 ZNF195 CABP7 TAF5 FCRL5 SSH3 SMC1B GPRC6A MS4A14 SGCZ DCAF12L2 NOP53 GCM1 MYO18A STARD10 DEFB124 FZD9 REEP6 PF4 QRICH2 H4C15 ANKS1B BCAS4 POLD3 SIRT3 OR1L8 EPN2 SPINK13 ACSF2 KCNJ6 FCMR IGF2BP1 PRRC2B KCNH6 MYBL2 SLC25A36 EPM2AIP1 TENM2 C12orf42 HBB B3GNT6 NDC80 SHISA8 ZNF316 NDRG1 KCNJ16 ARL9 NTNG1 GALR1 SOX8 NKAIN3 ZNF333 ZNF230 MMP28 CXCL13 POLR3F DRC7 KCNG2 LHFPL4 CBLL2 SEMA3A ACD BOLL UBXN7 DVL1 PPP1R3E ICA1 SYTL3 FAF1 LRTOMT LRRC27 TFR2 SOWAHB ADSS1 BAMBI SPTSSB CCDC179 RASL11B GPR22 SCN2A MLYCD SLC25A52 LHX5 CDC37L1 AVPR2 FCGBP GTSE1 DPF3 ALG8 CAND2 BDKRB1 SLC14A1 MRM1 IL12RB2 CEP250 SLC7A6 SHLD2 HAVCR1 SPOPL FUT7 PITX2 RCSD1 ARHGAP44 SLC24A1 COL4A4 TRERF1 ITK PNMA6A ADGRD2 NDEL1 ZNF707 SEC14L5 FSD2 PPP1R1A ZNF621 CCL21 TRIM56 RHOBTB3 RBM38 ENO4 GDPD2 PLCZ1 HCAR1 CRLF1 CARD9 KAZN NPRL2 PSD2 GOLGA6B PEG10 ZNF266 TTL RSKR MTA1 PPOX KIF27 LIMD2 LARGE1 SV2C ATAD3B TYRP1 SPHKAP SLC35G4 SCN8A NCOA3 D2HGDH ANO7 ME3 CCDC81 FADS3 BPIFC MICAL1 CDC25B BRF1 CACNB3 SNAPC4 PLAC1 SLC39A2 BRSK2 GFY KLRK1 NSUN5 VSIG1 SRGAP3 KIF17 C17orf58 ALDH3B1 ADIG ASCL3 PRDM16 VN1R1 BMP3 PPP6R3 MS4A1 PPIE NPHS1 CRYBG3 RPUSD4 S100A8 CRISP3 LUC7L3 CPM KRTAP5-4 ZNF589 RFX6 ACCS DACT2 GIPR EPHA7 HS6ST3 TIGD3 KBTBD4 MASTL POLR2J2 HOXA13 PNPLA1 SYT5 NVL C18orf32 KASH5 GPC2 ADGRF3 NAALAD2 MCM8 PAX7 POU2F1 MAPK10 DOC2A VSIG10 ZNF44 RNF212 ANXA2R AURKA PCBD2 MUC3A FAM111B SERPINA10 BOK TRIML2 PTPRT FFAR4 CAVIN4 GPR18 AKR1C1 NIM1K NRCAM NBR1 BICDL2 ACSM6 FKBP6 PLP1 MMP21 TCHP ENDOU PCDHA9 ACAP3 TECRL SNRNP70 ELMO3 SLC2A4RG CPT1C GPR137C OR2C3 CD27 TAC3 SLC25A37 OXER1 MAL FRMPD4 IL40 CDH4 HEMGN RBBP8NL AGXT2 EML6 STK26 GRB7 MCOLN3 ZNF329 HEXD FNDC11 PASK TAFA2 BAZ2A SCEL TRPM8 ITGBL1 OR7D2 TMEM234 NKTR RNASEL GPR37 SCHIP1 HDAC10 HBG1 CDNF PTPRE LYZL4 SLC17A8 CD96 MMP17 TCF19 ANKRD34B TEX11 TTC14 TIGD5 SIM1 PPP1R13B SYNPO2L SLC35E4 SI COG4 AAMDC USP36 MNS1 NRBP2 PIAS2 NMNAT1 TAB3 LRRD1 SULT1A2 IL31RA FEM1A ABCC12 CLEC4M TBC1D10C TESMIN CAPS SCRG1 ZNF185 LRRC45 XYLT2 PSTPIP1 PDX1 HNF1A ST7L ANTXRL KRT72 VPS37D ID1 MACIR OR2L5 BCL11A AKR7A3 CRYM TRADD TRIM5 BRINP2 ABHD1 AK9 OPRK1 SLC14A2 RPS6KA5 PRR11 MRAP2 TMSB15A HSBP1L1 SGSM2 CFAP74 SLC26A11 INA PHGDH S1PR1 LDAF1 CMYA5 PIK3C2G HCAR3 PRPF38B SH3GLB2 TFDP2 RASSF7 CFAP47 NTMT1 JSRP1 OR1B1 MINAR2 SLC26A7 IGBP1 LCAT BPIFB2 SPIRE2 GYPC OIP5 PKD1L3 ZNF79 PAPPA2 PNPLA2 AGMO MRE11 PAGR1 RIPOR2 ENTPD2 PLA2G12B HRAS PLA2G2D POTEE ORAI2 PLLP PLEKHH3 LRRIQ1 DNAJB7 MROH2B C2orf92 CLIC5 RAB9B EFCC1 ZNF211 ZNF419 LCN8 IL17RE LRRC69 NOP56 FAM124B FCGR3B ENO3 APBB1IP PATL2 XRCC2 RHBDF1 KRT20 GALT TMEM178B MAGEA10 ZGLP1 DRGX GRIK4 LYNX1-SLURP2 HAO1 CFAP97D1 CFP HOXC8 VPREB3 SLC22A1 FABP2 PDZD9 EMX2 SLC22A10 ZNF430 CNR1 MYBPHL RBL1 NR5A2 SLC36A3 NFAT5 SHPRH PHKA2 DHRS9 SIGLEC5 ADAM28 WNT9A HRH4 ZNF235 ERP27 ASCL2 JPH1 ZDHHC24 ZNF862 MARK2 CADPS BMPER PPP1R9A PAQR9 WDR24 MYH15 SCN4A GPR20 ADAM17 CSKMT CLDN16 LAT2 SLITRK1 SCGB2A2 MYBPC1 MT-ND2 OR5W2 LPAR4 PCLO CACNG2 LRRC75B ACOT12 FBXL15 GCSAM SLC6A4 SLC2A4 ANKZF1 INTS4 GPD1L ALG14 ANKIB1 PSMD7 CASP14 KDM4B THRSP UNC119 ZPBP2 KRT80 IL36RN OR6B3 STRC CYP4X1 SELL PM20D1 TMPRSS12 ZNF517 NR1D1 RHOXF2 ZNF641 TTI2 DFFB CATSPERD OR7A17 ZNFX1 FAM53B TLR6 SYTL5 POU2F2 EFCAB12 GRIA3 DPY19L2 CDCA7L BLK MED31 TRMO OR4N2 SERF1A TOP1MT GIMAP6 ALCAM MAS1 ZNF594 SPIB CCDC83 NOX5 B4GAT1 PLEKHG2 MTERF2 CTU1 NEFL SSX1 SOBP IRGM CR2 GNAO1 ZNF566 SH2B2 C17orf78 CD19 SENP3 NRIP2 FAM86B1 ADGRA1 AGBL2 HTR4 RASGRP2 PTPN7 ZIC5 RNASEH2A COL4A6 CLN3 LRCH3 FCRL1 CEL SLC22A13 ALKBH1 SEMA6A ASB11 LILRA1 CPNE5 ZNF713 FDXR CTNNA2 TSHR ZNF236 GIGYF1 SUSD3 FHIP1B OR5T1 EMILIN3 GLYATL2 ACBD4 ADCK5 ZRANB1 SLC30A2 AIRE YPEL1 DAPK2 GDPD5 NIBAN3 NRG2 FMO4 TMEM145 SERPINB13 ALKBH6 ZDHHC23 BAZ1A CLXN POGLUT1 KCNC2 PLXNA3 DSN1 PRODH2 MIXL1 SPIN3 NNAT GJB6 BAALC DYTN ZNF829 UGT2B7 PCDHGA9 RCCD1 ST8SIA2 TMEM223 CLDN6 GPR82 ADGRG3 VTCN1 LYNX1 KCNN2 DNAJB13 RBM6 STRIP2 ASIC4 RNF222 PLEKHS1 RUBCNL C1orf116 PNMA6F TRIM65 LTB4R2 KCNN3 IQSEC2 REEP1 LRRC3B ANKRD36 KCNC1 RSPO2 HS3ST5 FCER2 BANK1 OR1N1 TEX51 RAB40A LRIG2 ANAPC2 DYNC2H1 NCAPG2 MFRP NTS LRRC19 BKGD CHRNB2 TFAP2D IKZF3 PHLPP2 PRR15L NAA10 CASQ2 MICAL3 TNFRSF13B RPA4 ANKRD40CL STAP1 PKHD1L1 PRAME PLCXD1 E2F7 KLRG2 MT-ND5 EMSY CBY2 SLC25A25 NR2C2 ZRSR2 OR6B1 CDYL2 DBNDD1 GMEB2 WDR90 NEIL3 ENTHD1 PDCD6 ZNF814 POU6F2 GRB10 CDH9 SLCO1C1 LRRC39 KATNB1 SLC5A9 DMRTA2 FCAMR BOP1 MATN2 RDM1 DISP1 ZNF112 CABYR SMCO1 IDS GP5 OXR1 SPRR5 AGBL4 RDH5 CD79A LRRC31 ARX TAF10 GJA8 ARHGEF5 ZNF417 AK1 DDX4 TTC21A ERV3-1 LIPE CD72 ZNG1B ZNF99 WFIKKN1 ARHGEF10 CLEC17A BLNK CASP8AP2 BBS1 ACTA1 H2AJ ZNF335 TMEM175 USP26 SLC5A4 UGT8 TRIM68 POLR2J3 TRPM3 CHIA CNTN1 SYP SERPINB2 KCNE2 CSAD NUMA1 SCN11A LGR6 SV2A EVI2B HBA1 SLC5A10 DUXA NDRG4 TESPA1 STK32C ANO9 RPL26 ATXN3 NUP214 RBM41 LRRC3 MTERF1 CTNNA3 RALGPS2 SYTL2 WDR18 KNOP1 SLC4A5 CACNA1I ZNF587 ERFE GATD1 CYP2E1 MPEG1 TTBK2 LRRC14 FSTL4 TNNT2 BEND2 RPRML LPCAT3 FCRLA BLM UNKL AKNA SPINK1 FAM237B GRM1 ANKFY1 NUDT11 PCED1A CCDC88B FGF20 OR2V1 BTNL9 PITPNM3 NAA40 KAT6B TBX22 ELAVL2 MT-ATP8 SLC22A9 TBL1X ZFHX3 IKZF1 TMPRSS11E CNOT3 NKX6-3 HSD17B6 BCL2 FBXO15 FAM168A TLE2 SCGB3A1 CRACR2B MUC2 VSTM2L LIPJ C16orf78 SPATA1 RFPL4B C5orf58 OCM EPHA10 SYT7 CEP290 SETD6 GLCCI1 PROM1 ABCC11 APBB1 MYOG SHROOM4 TMEM212 OR5A1 EXPH5 FDCSP COL28A1 NCR1 AZU1 SLC6A5 P2RY10 KRT4 XKRX SRSF8 C14orf93 NSG1 SRPK3 PSAT1 SLC43A3 CHTF18 PTCRA KIAA1549 ATP6V1C2 GABRB3 RASA4 GP6 SOX12 ZNF33B PCBP3 ANK1 SYCP3 TTLL1 WDR74 PLCG1 LINS1 RHOH P2RX5 CPNE9 TTC34 DGAT2 POU2AF1 PPDPF DENND5B BRIP1 SALL4 SMAD9 CPLX4 ABCA4 OR51G2 ODAD1 ZNF799 MAP7D2 EVPL SYNDIG1L TRIM25 CDKL5 NOS2 OR52A5 KLK10 SLC4A1 LHX2 CC2D1A PYROXD2 KCND2 KCNS3 NID2 ARID4A ABHD11 XAGE3 LYG1 MUS81 LKAAEAR1 MT-CYB TMEM94 GEMIN8 ARHGEF33 BRAT1 GLB1L3 DZANK1 PKN3 GLB1L2 FRAT2 MAPK8IP3 DSCAML1 GABRA3 PGGHG CR1 VIPR1 ACAD10 METTL22 NPAS3 GYPE SELENOV NPIPA2 RPS3 ZNF841 TRIM13 THBS4 VAV1 ZNF101 AKAP9 TSLIG3C TGM5 TAF3 C1QL2 SEC31B LLGL1 EXO1 SFI1 ABCC3 PSG9 WDR62 REX1BD GAGE1 SETD5 VCPKMT CEACAM6 ARHGAP33 ZPLD1 LILRA2 MAPT PAN2 H3C10 RSPH4A B3GNT4 ENKUR SMIM18 ANKRD36C PLCE1 MEMO1 TRIM58 ABLIM1 WASHC1 MOSMO MAGIX TMEM156 DPF1 NDST3 CWF19L2 ATP13A4 CHD7 FAM111A ZNF596 FCRLB MTBP CARF OR1N2 PCDHGA5 CTNNBL1 ANKS4B SOD3 TIGIT PLK4 PLXNA2 BCLAF3 LRRTM2 ZNF613 REG4 FRRS1L SCART1 EFNA2 BACH2 SYCP2 PGM2L1 RHBDF2 TM4SF20 PCDHGA10 HDAC7 ERICH3 NANOG TP53I13 GCGR PRMT7 NMUR1 OR52I2 CFAP53 DIABLO MYT1L SEMA6C OR8K3 HECW1 C1orf159 LRRTM3 LIMS2 RGS6 NATD1 PARP15 ZNF528 USP2 LYL1 MOB3B KCTD7 RSBN1L ADCY2 PGA3 TSPEAR KBTBD12 OR1A1 SLITRK2 PRKCG PPFIA2 UPK3A ZNF232 OPRM1 ABTB1 GNG4 SPRY3 TMEM154 TMEM184A PLD5 OR8A1 RADX EFHB KCNAB3 ATP2A3 ANKRD18B CDRT4 TAS1R2 PYY DRC3 AGMAT HDAC9 SPATA17 E2F1 ARGFX DEPDC4 AKNAD1 SPEF2 XKR6 PDPR LRRC23 KLHL35 ST8SIA3 PNLIPRP1 HECW2 SERPINA9 MYOT WDFY2 FOXN3 ATF7IP2 NT5C1B CCR7 GP2 DLGAP2 ZNF830 NDST4 OFD1 TEDDM1 TP53INP1 PRKG2 TAF4B PIAS1 FBXL20 PROSER3 NPDC1 HEATR4 GPR135 CEP78 H4C5 SIRT7 TMIGD1 ANKRD30A OR2V2 MRPS24 CYP2S1 SLC4A8 PPME1 MNX1 ISX AMY2B TRMT2B SNX22 IL5RA GPR85 OR4D9 EPS8L2 EML3 ANKK1 TMEM270 MRI1 VIP ZBTB17 INPP5K SAXO5 OCLN ADAMDEC1 GRM2 CD6 HIGD1C B4GALNT4 KRTAP5-7 LRFN1 MAEL PNMA3 ALG13 MAP1LC3C ZAP70 GPR83 TCF7 OR10A3 UBN2 TSSK4 CNNM2 PWWP2B PTGES NCKAP5 UGT2B15 ZNF808 FAAP24 ECT2L NPIPA1 SLC5A3 LIAS ZNF786 DLL3 AMMECR1L CA10 ADCYAP1 BMP2 ARHGAP4 FOXG1 ZMIZ2 SPG7 CDH26 CRP C9orf153 KCNJ1 LETM2 FHOD1 SPATA18 FOXD2 TAFA3 LRRK2 KCNJ3 RAB41 DGKD PAX5 CAMK1D TNRC6B PF4V1 KNTC1 IL1RAPL1 ZSCAN1 PRSS56 MBD5 CHAF1A RIBC2 LUZP2 ZMAT1 LYPD6B TBX1 ABCA7 FER1L5 HSPA2 NSG2 BCAS1 ZNF560 KCNH8 CDC34 F5 KLHL11 SIGIRR MBOAT1 TNFSF15 PATE2 ANO3 HBA2 SAP30BP ELMO1 RASSF4 COX6B2 WDR88 KCNB1 TCF25 MATN4 PDE1C ATXN7 OPHN1 GRAMD1A MORN1 ZNF410 ZNF302 POLE FOXB1 HAUS5 HSFX3 DDB2 APBA3 SLC29A4 TULP1 PPP2R3B SYNPR ACAP1 ERN2 CDK10 PARPBP SMIM8 ZNF397 ZNF75A FAM237A ANKS3 DENND2D LRIF1 USP34 PTOV1 RD3 EFR3B TAF1D PIK3CG CRISP1 GABRE PHF14 SLC36A2 PDCD1 COA4 TPH1 FAT3 CFAP184 CLMB PTCHD1 SHOX ZNF724 RBP7 REDIC1 GK5 TRIM51 CEACAM4 USP20 CYB561D1 ZCWPW1 PAAF1 METTL18 CSTL1 HIF3A SLC26A5 OR6C75 FITM2 S100A12 HTR3B CEP295 DENND1C MYL3 TPRG1 TTC21B ACHE ZNF821 DSCAM HLA-DOB CRABP2 ZSCAN4 CLCA1 TAF6L PAGE1 TOX3 NAT16 TSTD3P EPCIP RAPGEF3 HPD SLC5A11 TNK2 NCALD MKI67 ST18 GUCY2D KCNJ14 ANKRD18A GKAP1 PCSK7 CATSPER4 GIMAP7 RGPD8 LCN15 ZNF782 LUC7L SLC27A1 MED17 CLEC2A TOX2 PTGR3 PTPN20 RASGEF1A MOBP GPC3 DTX4
